Paper: PMC3409141
Gene lists read by software from the paper's tables and supplementary files (Rummagene). Names were converted to human gene symbols, whatever the organism studied; row order is not kept.

Column: pone.0042159.pdf-3-Unnamed_7
Genes (9): ARID3B BCL10 BID CASP10 CASP7 CASP8 TNFRSF1B TNFSF10 TRADD
